Paper: PMC9854375 (part 2 of 2)
Gene lists read by software from the paper's tables and supplementary files (Rummagene). Names were converted to human gene symbols, whatever the organism studied; row order is not kept.

Column: peerj-11-14384-s005.xlsx-Q1_Domain2Protein-Gene_name
Caption: = 0.037364623, and a high mobility group box domain (p = 0.040640292) (Fig. 8A, **Table S5**)  Lys acetylation datasets of protein functions  Click here for additional data file
Genes (138): ACAA2 ACAT1 ACLY ALDH1A3 ALDH2 ALDH6A1 ALDOA AP1B1 ARHGEF7 ASPH BRD1 CAND1 CCT3 CCT4 CCT6A CFL1 CHORDC1 COPA CORO1C CRIP1 CTNND1 DDX1 DDX19A DDX24 DDX39B DDX5 DEK DHX15 DHX9 DLD DNAJC7 DNM2 DNMT1 DSTN ECH1 EEF2 EIF3I ETFA FLNA GARS1 GART GCN1 GEMIN5 GFM1 GSR GTPBP4 HADHA HADHB HDGF HIBCH HMGB1 HMGCL HMGCS1 HMGCS2 HNRNPU HNRNPUL1 HNRNPUL2 HSP90AA1 HSP90AB1 HUWE1 IMPDH2 IQGAP2 KLC2 KMT2B KMT2C LASP1 LEMD2 LIMS1 LOC102724594 LRBA LRCH1 MYH9 MYO18A MYO6 NAA15 NANS NARS1 NIBAN2 NNT NUCLEOLIN OGDH OLA1 OSBPL8 P4HB PAFAH1B1 PDHA1 PDHB PDIA3 PDLIM1 PGD PLEC PLS3 PRKAR1A PRKAR2A PRKDC PSMD1 PSMD11 PSMD6 PTGES3 PUF60 RANBP1 RANBP2 RPE RPL27 RPL3 RPS4X SEC13 SEC31A SEPHS1 SMC2 SMC3 SMCHD1 SOX9 STARD10 STARD7 STIP1 STRAP SYMPK TAGLN2 TES TLN1 TMPO TOP2B UBE2I UBE2L3 UBE2M UBE2V1 UFC1 UNC45A USP5 UTP15 VAPA VAPB WDR5 XPO1 XPO5 ZC3H13 ZC3HAV1

Column: peerj-11-14384-s005.xlsx-Q3_Domain2Protein-Gene_name
Caption: = 0.037364623, and a high mobility group box domain (p = 0.040640292) (Fig. 8A, **Table S5**)  Lys acetylation datasets of protein functions  Click here for additional data file
Genes (61): ACTN4 AIFM1 ARHGDIA ATAD3A CANX CCAR1 CLIC4 DDX17 DDX5 DDX54 EEF2 EFHD2 ERLIN1 ERLIN2 FLNA GOT1 GPD2 GTPBP1 H2AC12 H2AZ1 H2AZ2 H3C15 H4C1 H4C7 HMGB1 HMGB3 HSP90B1 HSPA5 HSPH1 HYOU1 LAMA2 LAMA3 LONP1 MTO1 NAE1 PDIA3 PDIA6 PHB1 PHB2 PRDX6 PSMC6 RPL21 RPL26 RPL3 RPL6 RPL8 RPS13 RPS16 SAE1 SDHA SF3A1 SF3A2 SHMT2 SLC25A24 SPTAN1 SSRP1 UBLCP1 UHRF1 VCP WARS1 ZMAT2

Column: peerj-11-14384-s005.xlsx-all_Domain2Protein-Gene_name
Caption: = 0.037364623, and a high mobility group box domain (p = 0.040640292) (Fig. 8A, **Table S5**)  Lys acetylation datasets of protein functions  Click here for additional data file
Genes (232): AARS1 ACAA2 ACAT1 ACTN4 ACY1 ADH5 AHR AIFM1 ALDOA ALG5 APOH ARHGEF28 ARHGEF7 BRD1 BRPF3 CANX CCAR1 CCNK CD55 CEP350 CKAP5 CLGN CLIP1 CLTC CLTCL1 CMTR1 CNBP COPA COPB2 CREBBP CRIP1 CTSC CTSZ DCTN1 DDT DDX1 DEK DLD DNAH3 DNMT1 DUSP16 DYNC1H1 ECH1 EEF2 EIF5A2 EP300 EPCAM ERLIN1 ERLIN2 ETFA F9 FABP5 FASN FHL2 FTSJ3 FYCO1 GALNT3 GART GCN1 GEMIN5 GFM1 GFPT1 GFPT2 GMEB2 GSPT1 GSR GTPBP1 GTPBP4 H2AC12 H2AX H2AZ1 H2AZ2 HABP2 HADH HADHA HADHB HDGF HIBCH HMGB1 HMGB2 HMGB3 HMGCL HMGCS1 HMGCS2 HNRNPU HNRNPUL1 HNRNPUL2 HSP90AA1 HSP90AB1 HSP90B1 HSPA4 HSPA4L HSPA5 HSPA9 HSPH1 HUWE1 HYOU1 IDI1 IGF2R IGFBP2 IMPDH2 IPO5 ITGA2 ITGA6 ITGB4 ITGB6 KIF21A KIF5B KMT2B KMT2C LAMA2 LAMA3 LASP1 LEMD2 LGALS3 LIMA1 LIMS1 LMAN1 LONP1 LRBA LRP5 MACROH2A1 MCTS1 MECR MET MIF MRPL3 MSH6 MYH10 MYH9 MYO18A MYO6 NANS NCOA2 NFAT5 NNT NUDT4B OCIAD1 OCIAD2 OGDH OLA1 P4HB PBX4 PDHA1 PDHB PDIA3 PDIA6 PDLIM1 PGD PHB1 PHB2 PIP4K2B PIP4K2C PM20D2 PNPLA8 PRKAR1A PRKAR2A PTPN11 RANBP1 RANBP2 RB1 RBP4 RELA RNF213 RPE RPL21 RPL26 RPL27 RPL3 RPL35A RPL6 RPL8 RPS4X RPS9 SAFB2 SEPHS1 SEPHS2 SF1 SF3A2 SMC2 SMC3 SMCHD1 SNRPC SORD SOX9 SP100 SPATS2L SPSB1 SPTAN1 SREK1IP1 SSRP1 STARD10 STARD7 STAT1 TES TIAM1 TKT TMPO TMPRSS4 TNRC18 TOP2B TRIM33 TRIM65 TRIM8 TST TUFM TXNDC5 TXNRD1 UBE2I UBE2L3 UBE2M UBE2V1 UBE2V2 UBE2Z UBE3A UBTF UHRF1 UMPS USP5 VAPA VAPB VDAC1 VDAC2 VDAC3 XPO1 XPO5 XRCC6 ZC3HAV1 ZCCHC8 ZFYVE16 ZHX3 ZMAT2

Column: peerj-11-14384-s005.xlsx-Q4_Domain2Protein-Gene_name
Caption: = 0.037364623, and a high mobility group box domain (p = 0.040640292) (Fig. 8A, **Table S5**)  Lys acetylation datasets of protein functions  Click here for additional data file
Genes (32): A1CF APOH ARHGEF28 CD55 CREBBP EML1 EP300 EPCAM F3 F9 H2AZ1 H4C1 HABP2 HMGB2 HSP90B1 IGFBP2 ITGA2 ITGA6 LRP5 NFAT5 PICK1 PSMC5 PSMC6 RPS2 TIAM1 UBTF WDR88 ZHX3 ZNF148 ZNF292 ZNF33B ZNF347

Column: peerj-11-14384-s005.xlsx-Q2_Domain2Protein-Gene_name
Caption: = 0.037364623, and a high mobility group box domain (p = 0.040640292) (Fig. 8A, **Table S5**)  Lys acetylation datasets of protein functions  Click here for additional data file
Genes (110): AARS1 AHR ALG5 BRPF3 CANX CCT4 CCT5 CFL1 CKAP5 CLGN CLIP1 CLTC CLTCL1 CMTR1 CNBP COPA COPB2 DCTN1 DDX1 DHX15 DHX9 DSTN EEF2 EIF2B3 EP300 ESD FASN FHL2 FLNB FTSJ3 GALNT3 GMEB2 GSPT1 H2AX HADHB HMGCS1 HMGCS2 HNRNPU HSP90AA1 HSP90AB1 HSPA4L HSPA9 IDH1 IDH3A IDI1 ING4 IPO5 JADE2 KIF21A KIF5B KMT2C LGALS3 LIMA1 LMAN1 LONP1 MACROH2A1 MCTS1 MECR MET MRPL39 MSH6 NCOA2 NDRG1 NSUN2 NUDT4B OGDH OLA1 PAICS PDHA1 PDHB PNPLA8 POLG PPP1CA PPP2CA PPT1 PRPF8 RELA RNF40 RPL3 RPL35A RPS4X RPS9 RSF1 SAE1 SAFB2 SCAF11 SF1 SMC2 SMC3 SORD SP100 SPSB1 STAT1 SUCLA2 TES TKT TRIM33 TRIM65 TRIM8 TRMT1 TUFM UBA2 UBE2L3 UBE2V2 UBE2Z VDAC2 VDAC3 XRCC6 ZCCHC8 ZFYVE16

Column: peerj-11-14384-s002.xlsx-Up_GO2Protein-Gene_name
Caption: (p = 0.0174801), sarcomere (p = 0.0223746), contractile fiber (p = 0.023869) (Fig. 4A, **Table S2**)  GO Functional enrichment  Click here for additional data file
Genes (206): A1CF ACSM4 ACTG1 ACTN4 AHSG AIFM1 AKR1C1 ALAS1 ALDH1A3 ALDOA AMOT API5 APOH ARHGDIA ARHGEF28 ARPC4 ASPH ATAD3A ATP5PO B4GALT1 BANF1 BLMH CAMK2D CANX CAV1 CBX5 CCAR1 CD55 CD59 CDK11B CFAP58 CFL1 CHCHD3 CHCHD6 CHMP4B CKAP4 CLIC4 COL2A1 COPA CREBBP CTCFL CTNNA1 CTSC CTTN CYFIP1 DDB1 DDX17 DDX46 DDX5 DDX54 DNAJB1 DOCK1 DUSP16 EDF1 EEF2 EFHD2 EMG1 EML1 EP300 EPCAM ERLIN1 ERLIN2 EVI2A F3 F9 FEN1 FLNA GFPT2 GOSR1 GOT1 GPC4 GPD2 GRIPAP1 GRXCR2 H1-4 H2AC12 H2AZ1 H2AZ2 H3C15 H4C1 H4C7 HABP2 HADH HMGB1 HMGB2 HMGB3 HNRNPA1 HNRNPC HSD17B2 HSD17B4 HSP90B1 HSPA5 HSPH1 HYOU1 IER5 IGFBP2 IMMT ITGA2 ITGA6 ITGB6 KIAA1217 LAMA2 LAMA3 LDHA LONP1 LRP5 LRPPRC LTV1 MAP1A MAP2K2 MBTD1 MCM6 MRPL3 MRPL32 MRPL38 MRPS17 MTO1 MYH10 NAE1 NDE1 NEFL NFAT5 NIPSNAP2 OR2G2 PCBP1 PDIA3 PDIA6 PGAM1 PHB1 PHB2 PICK1 PIP4K2C POLDIP3 POSTN PPIB PRDX6 PRKDC PSMC5 PSMC6 PSMD6 PTCHD3 RBBP7 RBP4 RHEB RPA1 RPL15 RPL21 RPL26 RPL3 RPL5 RPL6 RPL7 RPL8 RPN1 RPN2 RPS13 RPS14 RPS16 RPS18 RPS2 RPS6 RSL1D1 S100A6 SAE1 SDHA SF3A1 SF3A2 SHANK2 SHMT2 SLC25A24 SLC3A2 SLC4A2 SPTAN1 SRRM2 STIP1 STT3A STT3B SUB1 SYNCRIP TIAM1 TKT TMPO TMPRSS4 TOP1 TPD52 TRIP11 TSN TSPAN15 TTR U2AF2 UBE3A UBTF UHRF1 UMPS UPF2 UQCRFS1 VCP VDAC1 VEGFA WARS1 WBP11 YWHAB ZHX3 ZNF148 ZNF292 ZNF33B

Column: peerj-11-14384-s002.xlsx-Down_GO2Protein-Gene_name
Caption: (p = 0.0174801), sarcomere (p = 0.0223746), contractile fiber (p = 0.023869) (Fig. 4A, **Table S2**)  GO Functional enrichment  Click here for additional data file
Genes (416): AARS1 AATF ABI1 ACAA2 ACADVL ACAT1 ACLY ACO1 ACOT9 ACP1 ACTG1 ACTR3 ADH5 ADSL AFG3L2 AGPS AHCY AHCYL1 AHNAK2 AHR AIMP1 AIMP2 AKR1B1 ALDH1A3 ALDH2 ALDH6A1 ALDOA ALG5 ANKRD54 ANXA4 AP1B1 ARCN1 ARHGEF7 ARMC6 ARPC1B ASPH ASS1 ATE1 ATG3 ATP6V1A ATP6V1B2 ATP6V1E1 BAG2 BLM BLVRA BMS1 BPNT1 BRD1 BRPF3 BUB3 CAMK2D CAND1 CANX CAP1 CAPN1 CAPRIN1 CAPZA2 CAPZB CBR1 CCNK CCT3 CCT4 CCT5 CCT6A CDC42 CENPF CFL1 CHEK1 CHMP1A CHORDC1 CKAP5 CLGN CLIC1 CLIC4 CLIP1 CLTC CLTCL1 CMTR1 CNBP CNOT11 CNP COMMD6 COPA COPB2 CORO1C COX17 CPNE3 CPT2 CRIP1 CTNNA1 CTNND1 CTPS1 CTSZ CUL3 CYFIP1 DAZAP1 DCTN1 DCTN5 DDT DDX1 DDX21 DDX39B DDX5 DEK DFFA DHX9 DLD DNAH3 DNAJC7 DNM2 DNMT1 DSP DSTN DYNC1H1 ECH1 EEF2 EIF1 EIF2B3 EIF4G1 EIF5A2 EMG1 ENO1 EP300 ESD ETFA FABP5 FAM3C FASN FBL FEN1 FHL2 FLNA FLNB FRG1 FTO FTSJ3 FYCO1 GALE GALNT3 GANAB GART GATM GCN1 GDI2 GEMIN5 GFM1 GFPT1 GGCT GMDS GNAS GSR GTF2I GTPBP4 H2AX H3-3A H3C15 H4C7 HADHA HADHB HDAC1 HDGF HDLBP HIBCH HMGA1 HMGB1 HMGCL HMGCS1 HMGCS2 HMOX2 HNRNPD HNRNPR HNRNPU HP1BP3 HSP90AA1 HSP90AB1 HSPA4 HSPA4L HSPA9 HTATSF1 HUWE1 IDH1 IDH3A IDI1 IFI30 IGF2R IMPDH2 ING4 IPO5 IQGAP2 ITGB4 ITPR3 ITPRID2 JADE2 KDM3A KIF21A KIF5B KLC2 KMT2B KMT2C LASP1 LEMD2 LGALS3 LIG1 LIMA1 LIMS1 LMAN1 LONP1 LRPPRC MACROH2A1 MANF MCM6 MCTS1 ME1 MEAF6 MECR MET MIF MIS12 MKI67 MLKL MLLT1 MSH6 MTHFD1 MYH9 MYO18A MYO6 MYOF NAA15 NANS NAP1L1 NCOA2 NDRG1 NIPBL NNT NOP58 NPM1 NSDHL NSUN2 NT5C NUCLEOLIN NUMA1 NUMB NUP62 OGDH OSBPL8 OTUB1 P4HB PACSIN2 PAFAH1B1 PAICS PARK7 PBX4 PCBP1 PCID2 PDCD6IP PDHA1 PDHB PDIA3 PDLIM1 PDXDC1 PFN1 PFN2 PGD PGK1 PHACTR4 PIP4K2B PIP4K2C PKM PLEC PLS3 PMPCA PNPLA8 POLG POLR1B PPIA PPP1CA PPP1R1B PPP2CA PPP3R1 PPT1 PRDX1 PRDX5 PRKAR1A PRKAR2A PRKCA PRKDC PRPF8 PRRC2C PSMA6 PSMC3 PSMC4 PSMD11 PTGES3 PTPN11 PYGB RAB1A RACK1 RAD50 RAN RANBP1 RANBP2 RARS1 RB1 RBBP5 RBM47 RELA RHOA RNF213 RNF40 RPE RPL11 RPL19 RPL3 RPN1 RPS11 RPS14 RPS4X RPS5 RPS9 RRM1 RSF1 RTCB S100A10 SAE1 SAFB2 SBDS SCRIB SEC13 SEC31A SEC61B SEPHS1 SEPHS2 SEPTIN7 SERPINB5 SERPINH1 SF1 SFPQ SHMT2 SKP1 SMC2 SMC3 SMCHD1 SMS SNRPC SNX6 SORBS3 SORD SOX9 SP100 SPECC1L SPINT2 SPSB1 SPTAN1 SPTBN1 SRPRB SRRT STAG2 STARD10 STARD7 STAT1 STK26 STMN2 STRAP SUCLA2 SYMPK SYNCRIP TAGLN2 TATDN1 THOC2 TKT TLN1 TNRC18 TOP1 TOP2B TRERF1 TRIM33 TRIM8 TRMT1 TSLIG3B TST TUFM TXNDC5 TXNRD1 TYW3 UBA2 UBA52 UBE2I UBE2L3 UBE2M UBE2V1 UBE2V2 UBE2Z UFC1 UGP2 UNC45A UPF1 USP5 USP9X UXS1 VAPA VAPB VCL VDAC2 VDAC3 VPS35 VRK1 WDR5 WRNIP1 XPNPEP1 XPO1 XPO5 XRCC6 XRN2 ZC3HAV1 ZFYVE16 ZMYM2

Column: peerj-11-14384-s002.xlsx-all_GO2Protein-Gene_name; peerj-11-14384-s004.xlsx-all_GO2Protein-Gene_name
Caption: (p = 0.0174801), sarcomere (p = 0.0223746), contractile fiber (p = 0.023869) (Fig. 4A, **Table S2**)  GO Functional enrichment  Click here for additional data file
Genes (540): A1CF AARS1 AATF ABI1 ACAA2 ACADVL ACAT1 ACLY ACO1 ACOT9 ACP1 ACSM4 ACTG1 ACTN4 ACTR3 ADH5 ADSL AFG3L2 AGPS AHCY AHCYL1 AHNAK2 AHR AHSG AIFM1 AIMP1 AIMP2 AKR1B1 AKR1C1 ALAS1 ALDH1A3 ALDH2 ALDH6A1 ALDOA ALG5 AMOT ANXA4 AP1B1 APOH ARCN1 ARHGDIA ARHGEF28 ARHGEF7 ARPC1B ARPC4 ASPH ASS1 ATAD3A ATE1 ATG3 ATP5PO ATP6V1A ATP6V1B2 ATP6V1E1 B4GALT1 BAG2 BANF1 BLM BLMH BLVRA BPNT1 BRD1 BRPF3 BUB3 CAMK2D CAND1 CANX CAP1 CAPN1 CAPRIN1 CAPZA2 CAPZB CAV1 CBR1 CBX5 CCAR1 CCDC6 CCNK CCT3 CCT4 CCT5 CCT6A CD55 CD59 CDC42 CDK11B CENPF CEP350 CFL1 CHCHD3 CHCHD6 CHEK1 CHMP1A CHMP4B CHORDC1 CKAP4 CKAP5 CLGN CLIC1 CLIC4 CLIP1 CLTC CMTR1 CNBP CNP COL2A1 COPA CORO1C COX17 CPNE3 CREBBP CRIP1 CTCFL CTNNA1 CTNND1 CTPS1 CTSC CTSZ CTTN CUL3 CYFIP1 DCTN1 DCTN5 DDB1 DDT DDX1 DDX17 DDX21 DDX39B DDX5 DEK DFFA DHX9 DLD DNAH3 DNAJB1 DNAJC7 DNM2 DNMT1 DOCK1 DSP DSTN DUSP16 DYNC1H1 EDF1 EEF2 EIF1 EIF2B3 EIF4G1 EIF5A2 EMG1 EML1 ENO1 EP300 EPCAM ERLIN1 ERLIN2 ESD ETFA F3 F9 FABP5 FAM3C FASN FBL FEN1 FHL2 FLNA FLNB FRG1 FTO FTSJ3 FYCO1 GABPA GANAB GART GCN1 GDI2 GEMIN5 GFM1 GFPT1 GFPT2 GGCT GMDS GMEB2 GNAS GOT1 GPC4 GPD2 GRIPAP1 GRXCR2 GSR GTF2I GTPBP4 H1-4 H2AC12 H2AX H2AZ1 H2AZ2 H3-3A H3C15 H4C1 H4C7 HADH HADHA HADHB HDAC1 HDGF HDLBP HIBCH HMGA1 HMGB1 HMGB2 HMGB3 HMGCL HMGCS1 HMGCS2 HMOX2 HNRNPA1 HNRNPC HNRNPD HNRNPM HNRNPR HNRNPU HP1BP3 HSD17B2 HSD17B4 HSP90AA1 HSP90AB1 HSP90B1 HSPA4 HSPA4L HSPA5 HSPA9 HSPH1 HTATSF1 HUWE1 HYOU1 IDH1 IDI1 IGF2R IGFBP2 IMMT IMPDH2 ING4 IPO5 IQGAP2 ITGA2 ITGA6 ITGB4 ITGB6 ITPR3 ITPRID2 JADE2 KDM3A KIAA1217 KIF21A KIF5B KLC2 KMT2B KMT2C LAMA2 LAMA3 LASP1 LDHA LEMD2 LGALS3 LIG1 LIMA1 LIMS1 LMAN1 LOC102724594 LONP1 LRP5 LRPPRC LTV1 MACROH2A1 MANF MAP2K2 MBTD1 ME1 MEAF6 MET MIF MIS12 MKI67 MRPS17 MSH6 MTHFD1 MTO1 MYH10 MYH9 MYO18A MYO6 MYOF NAA15 NAE1 NANS NCOA2 NDE1 NDRG1 NEFL NFAT5 NIPBL NNT NOP58 NPM1 NSDHL NSUN2 NT5C NUCLEOLIN NUMA1 NUMB NUP62 OGDH OLA1 OR2G2 OSBPL8 OTUB1 P4HB PACSIN2 PAFAH1B1 PAICS PARK7 PBX4 PCBP1 PCID2 PDCD6IP PDHA1 PDHB PDIA3 PDIA6 PDXDC1 PFN1 PFN2 PGAM1 PHACTR4 PHB1 PHB2 PICK1 PIP4K2B PIP4K2C PKM PLEC PLS3 PMPCA PNPLA8 POLDIP3 POLG POLR1B POSTN PPIA PPIB PPP1CA PPP1R10 PPP1R1B PPP2CA PPP3R1 PPT1 PRDX1 PRDX5 PRDX6 PRKAR1A PRKAR2A PRKCA PRKDC PSMA6 PSMC3 PSMC4 PSMC5 PSMC6 PSMD11 PTGES3 PTPN11 PYGB RAB1A RACK1 RAD50 RAN RANBP1 RANBP2 RB1 RBBP5 RBBP7 RBM47 RBP4 RELA RHEB RHOA RNF213 RNF40 RPA1 RPL11 RPL15 RPL19 RPL27 RPL3 RPL35A RPL5 RPL8 RPN1 RPN2 RPS11 RPS13 RPS14 RPS16 RPS18 RPS20 RPS3A RPS4X RPS5 RPS6 RPS9 RRM1 RSF1 RSL1D1 RTCB S100A10 S100A2 S100A6 SAE1 SAFB2 SBDS SCRIB SDHA SEC13 SEC14L2 SEC31A SEC61B SEPHS1 SEPHS2 SEPTIN7 SERPINB5 SERPINH1 SF1 SF3A1 SF3A2 SFPQ SHANK2 SHMT2 SKP1 SLC25A24 SLC3A2 SLC4A2 SMC2 SMC3 SMCHD1 SMS SNRPC SNX6 SORBS3 SORD SOX9 SP100 SPECC1L SPINT2 SPTAN1 SPTBN1 SRPRB SRRM2 SRRT STAG2 STARD10 STARD7 STAT1 STK26 STMN2 STRAP STT3A STT3B SUB1 SUCLA2 SYMPK SYNCRIP TAGLN2 TATDN1 THOC2 TIAM1 TLN1 TNRC18 TOP1 TOP2B TRERF1 TRIM33 TRIM8 TRIP11 TRMT1 TSLIG3B TST TTR TUFM TXNDC5 TXNRD1 U2AF2 UBA2 UBA52 UBE2I UBE2L3 UBE2M UBE2V1 UBE2V2 UBE2Z UBE3A UBTF UGP2 UHRF1 UMPS UNC45A UPF1 UPF2 UQCRFS1 USP5 USP9X UXS1 VAPA VAPB VCL VCP VDAC1 VDAC2 VDAC3 VEGFA VPS35 VRK1 WARS1 WBP11 WDR5 WRNIP1 XPO1 XPO5 XRCC6 XRN2 YWHAB ZC3HAV1 ZFYVE16 ZHX3 ZMYM2 ZNF148 ZNF292 ZNF770

Column: peerj-11-14384-s003.xlsx-Up_Pathway2Protein-Gene_name
Caption: 0.0321206, mTOR signaling pathway (p = 0.0379171), adherens junction (p = 0.0451676) (Fig. 5, **Table S3**)  KEGG enrichment  Click here for additional data file
Genes (140): ACSM4 ACTG1 ACTN4 ACY1 AIFM1 AKR1C1 ALAS1 ALDH1A3 ALDOA AMOT APOH ARHGDIA ARHGEF28 ARPC4 ASPH ATP5PO B4GALT1 CAMK2D CANX CAV1 CD55 CD59 CFL1 CHMP4B CKAP4 COL2A1 CREBBP CTNNA1 CTSC CTTN CWC15 CYFIP1 DDB1 DDX46 DDX5 DNAJB1 DOCK1 DUSP16 EEF2 EMG1 EP300 F3 F9 FEN1 FLNA GFPT2 GOSR1 GOT1 GPC4 GPD2 H2AC12 H2AZ1 H2AZ2 H3C15 H4C1 H4C7 HADH HMGB1 HNRNPA1 HNRNPC HSD17B2 HSD17B4 HSP90B1 HSPA5 HSPH1 HYOU1 ITGA2 ITGA6 ITGB6 LAMA2 LAMA3 LDHA LRP5 MAP2K2 MCM6 MRPL3 MRPL32 MRPS17 MYH10 NAE1 NEFL OR2G2 PCBP1 PDIA3 PDIA6 PGAM1 PIP4K2C PRKDC PSMC5 PSMC6 PSMD6 RHEB RPA1 RPL15 RPL21 RPL26 RPL3 RPL5 RPL6 RPL7 RPL8 RPN1 RPN2 RPS13 RPS14 RPS16 RPS18 RPS2 RPS6 SAE1 SDHA SEPTIN8 SF3A1 SF3A2 SHANK2 SHMT2 SLC3A2 SLC4A2 SPTAN1 STIP1 STT3A STT3B TIAM1 TKT TMPRSS4 TTR U2AF2 UBE3A UMPS UPF2 UQCRFS1 VCP VDAC1 VEGFA WARS1 WBP11 YWHAB ZMAT2 ZNF33B ZNF347

Column: peerj-11-14384-s003.xlsx-Down_Pathway2Protein-Gene_name
Caption: 0.0321206, mTOR signaling pathway (p = 0.0379171), adherens junction (p = 0.0451676) (Fig. 5, **Table S3**)  KEGG enrichment  Click here for additional data file
Genes (308): AARS1 ABI1 ACAA2 ACADVL ACAT1 ACLY ACO1 ACP1 ACTG1 ACTR3 ADH5 ADSL AGPS AHCY AHCYL1 AHR AKR1B1 ALDH1A3 ALDH2 ALDH6A1 ALDOA ALG5 AP1B1 ARFGAP2 ARHGEF7 ARPC1B ASPH ASS1 ATG3 ATP6V1A ATP6V1B2 ATP6V1E1 BAG2 BLM BLVRA BMS1 BPNT1 BUB3 CAMK2D CANX CAPN1 CAPZA2 CAPZB CBR1 CCDC6 CDC42 CFL1 CHEK1 CHMP1A CLIP1 CLTC CLTCL1 COX17 CPT2 CTNNA1 CTNND1 CTPS1 CTSZ CUL3 CYFIP1 DAZAP1 DCTN1 DCTN5 DDX39B DDX46 DDX5 DFFA DHX15 DLD DNAH3 DNM2 DNMT1 DSP DYNC1H1 ECH1 EEF2 EIF1 EIF1AX EIF2B3 EIF3H EIF3I EIF3J EIF4G1 EMG1 ENO1 EP300 FABP5 FASN FBL FEN1 FHL2 FIP1L1 FLNA FLNB GALE GALNT3 GANAB GARS1 GART GATM GEMIN5 GFPT1 GGCT GMDS GNAS GSPT1 GSR GTF2I GTPBP4 H2AX H3-3A H3C15 H4C7 HADHA HADHB HDAC1 HIBCH HMGB1 HMGCL HMGCS1 HMGCS2 HMOX2 HNRNPA3 HNRNPM HNRNPU HNRNPUL1 HSP90AA1 HSP90AB1 HSPA4 HSPA4L HSPA9 HUWE1 IDH1 IDH3A IDI1 IFI30 IGF2R IMPDH2 IQGAP2 ITGB4 ITPR3 KDM3A KIF5B KLC2 KMT2B KMT2C LIG1 LMAN1 LOC102724594 MACROH2A1 MCM6 ME1 MECR MET MIF MLKL MLLT1 MRPS12 MSH6 MTHFD1 MTREX MYH9 MYO6 NANS NARS1 NCOA2 NDUFA8 NNT NOP58 NSDHL NT5C NUCLEOLIN NUMB NUP62 OGDH P4HB PAFAH1B1 PAICS PARK7 PCBP1 PDCD6IP PDHA1 PDHB PDIA3 PDPK1 PFN1 PFN2 PGD PGK1 PIP4K2B PIP4K2C PKM POLR1B PPA2 PPIA PPP1CA PPP1R1B PPP2CA PPP2R5D PPP3R1 PPT1 PRDX1 PRDX5 PRKAR1A PRKAR2A PRKCA PRKDC PRPF8 PSMA6 PSMC3 PSMC4 PSMD1 PSMD11 PSMD6 PTGES3 PTPN11 PUF60 PYGB RAB1A RACK1 RAD50 RAN RANBP1 RANBP2 RARS1 RB1 RBBP5 RELA RHOA RPE RPL10 RPL11 RPL17 RPL18 RPL19 RPL21 RPL27 RPL3 RPL34 RPL35A RPN1 RPS11 RPS14 RPS20 RPS3A RPS4X RPS5 RPS9 RRM1 SAE1 SBDS SCRIB SEC13 SEC31A SEC61B SEPHS1 SEPHS2 SEPTIN7 SERPINB5 SHMT2 SKP1 SMC3 SMS SNRPC SNX6 SORD SOX9 SP100 SPTAN1 SRPRB SRRM1 STAG2 STAT1 STIP1 STRAP SUCLA2 SYMPK THOC2 TKT TLN1 TOP2B TST TXNDC5 TXNRD1 UBA2 UBA52 UBE2I UBE2L3 UBE2M UBE2V1 UBE2V2 UBE2Z UGP2 UPF1 UTP15 UXS1 VAPA VAPB VCL VDAC2 VDAC3 VPS35 WDR5 XPO1 XPO5 XRCC6 XRN2 ZFYVE16

Column: peerj-11-14384-s004.xlsx-Q1_GO2Protein-Gene_name
Caption: threonine kinase activity (p = 0.0034164) were in the downregulated protein cluster (Fig. 7C, **Table S4**)  Lys acetylation datasets of cellular function  Click here for additional data file
Genes (249): ACAA2 ACAT1 ACLY ACP1 ACTR3 ADH5 ADSL AFG3L2 AHCYL1 AIMP2 ALDH1A3 ALDH2 ALDH6A1 ALDOA AP1B1 ARCN1 ARFGAP2 ARHGEF7 ASPH ATE1 ATG3 ATP6V1A ATP6V1B2 BPNT1 BRD1 CAMK2D CAND1 CAPRIN1 CAPZB CBFB CCDC6 CCT3 CCT4 CCT6A CFL1 CHORDC1 CLIC1 COPA CORO1C COX17 CPT2 CRIP1 CTNNA1 CTNND1 CTSZ CYFIP1 DAZAP1 DDT DDX1 DDX19A DDX24 DDX39B DDX5 DEK DHX15 DHX9 DLD DNAH3 DNAJC7 DNM2 DNMT1 DSP DSTN ECH1 EEF2 EIF1 EIF1AX EIF3H EIF3I EIF5A2 ENO1 ETFA FABP5 FBL FLNA FTO FYCO1 GARS1 GART GATM GCN1 GDI2 GEMIN5 GFM1 GMDS GNAS GSR GTPBP4 H3-3A H3C15 H4C7 HADHA HADHB HDAC1 HDGF HDLBP HIBCH HMGB1 HMGCL HMGCS1 HMGCS2 HNRNPM HNRNPU HP1BP3 HSP90AA1 HSP90AB1 HSPA4 HTATSF1 HUWE1 IGF2R IMPDH2 IQGAP2 ITGB4 ITPR3 KDM3A KLC2 KMT2B KMT2C LASP1 LEMD2 LIMS1 MACROH2A1 MANF MCTS1 ME1 MIS12 MKI67 MYH9 MYO18A MYO6 MYOF NAA15 NANS NARS1 NDUFA8 NIBAN2 NNT NSDHL NSUN2 NUCLEOLIN NUMA1 OGDH OLA1 OSBPL8 P4HB PACSIN2 PAFAH1B1 PARK7 PCBP1 PDCD6IP PDHA1 PDHB PDIA3 PDLIM1 PGD PGK1 PHACTR4 PIP4K2C PKM PLEC PLS3 PPA2 PPIA PPP1R1B PRDX1 PRKAR1A PRKAR2A PRKDC PRRC2C PSMC3 PSMD1 PSMD11 PSMD6 PTGES3 PTPN11 PUF60 PYGB RAB1A RAD50 RAN RANBP1 RANBP2 RARS1 RB1 RNF213 RPE RPL11 RPL18 RPL19 RPL27 RPL3 RPN1 RPS20 RPS3A RPS4X RRM1 RTCB S100A2 SAE1 SBDS SEC13 SEC31A SEC61B SEPHS1 SEPTIN7 SERPINH1 SFPQ SKP1 SMC2 SMC3 SMCHD1 SMS SNRPC SNX6 SORBS3 SOX9 SPINT2 SRRT STARD10 STARD7 STIP1 STRAP SYMPK TAGLN2 TES THOC2 TLN1 TMPO TOP2B TSLIG3B TYW3 UBE2I UBE2L3 UBE2M UBE2V1 UFC1 UGP2 UNC45A UPF1 UXS1 VAPA VAPB VCL WDR5 WRNIP1 XPO1 XPO5 ZC3HAV1 ZMYM2

Column: peerj-11-14384-s004.xlsx-Q3_GO2Protein-Gene_name
Caption: threonine kinase activity (p = 0.0034164) were in the downregulated protein cluster (Fig. 7C, **Table S4**)  Lys acetylation datasets of cellular function  Click here for additional data file
Genes (156): ACSM4 ACTN4 ACY1 AIFM1 ALDH1A3 ALDOA API5 ARHGDIA ARPC4 ASPH ATAD3A ATP5PO B4GALT1 BANF1 BLMH CANX CAV1 CBX5 CCAR1 CD59 CDK11B CFL1 CHCHD3 CHMP4B CKAP4 CLIC4 COPA CTCFL CTNNA1 CTTN CYFIP1 DDB1 DDX17 DDX5 DDX54 DNAJB1 DUSP16 EDF1 EEF2 EFHD2 EMG1 EP300 EPCAM ERLIN1 ERLIN2 FEN1 FLNA GOSR1 GOT1 GPC4 GPD2 GRIPAP1 GTPBP1 H1-4 H2AC12 H2AZ1 H2AZ2 H3C15 H4C1 H4C7 HADH HMGB1 HMGB3 HNRNPA1 HNRNPC HSD17B2 HSD17B4 HSP90B1 HSPA5 HSPH1 HYOU1 INTS3 ITGB6 KIAA1217 LAMA2 LAMA3 LDHA LONP1 LRPPRC MAP1A MAP2K2 MCM6 MRPS17 MTO1 MYH10 NAE1 NEFL NOLC1 OR2G2 PCBP1 PCNP PDIA3 PDIA6 PHB1 PHB2 PIP4K2C POLDIP3 POSTN PPIB PPM1G PPP1R10 PRDX6 PRKDC PSMC6 PSMD6 RBP4 RHEB RPL21 RPL26 RPL3 RPL5 RPL6 RPL7 RPL8 RPN2 RPS13 RPS14 RPS16 RPS18 RPS6 RSL1D1 SAE1 SDHA SEPTIN8 SF3A1 SF3A2 SHANK2 SHMT2 SLC25A24 SLC3A2 SPTAN1 SSRP1 STIP1 STT3A STT3B SUB1 SYNCRIP TKT TMPO TMPRSS4 TOP1 TPD52 TRIP11 TSN U2AF2 UBE3A UBLCP1 UHRF1 UQCRFS1 VCP VDAC1 VEGFA WARS1 WBP11 YWHAB ZMAT2

Column: peerj-11-14384-s004.xlsx-Q4_GO2Protein-Gene_name
Caption: threonine kinase activity (p = 0.0034164) were in the downregulated protein cluster (Fig. 7C, **Table S4**)  Lys acetylation datasets of cellular function  Click here for additional data file
Genes (74): A1CF ACTG1 AHSG AKR1C1 ALAS1 AMOT APOH ARHGEF28 CAMK2D CD55 CD59 CEP350 CFAP58 CHCHD3 CHCHD6 COL2A1 CREBBP CTSC DDX46 DOCK1 EML1 EP300 EPCAM EVI2A F3 F9 GRXCR2 H2AZ1 H4C1 HABP2 HMGB2 HSP90B1 IER5 IGFBP2 IMMT ITGA2 ITGA6 LRP5 LTV1 MBTD1 MRPL3 MRPL32 MRPL38 NDE1 NFAT5 NIPSNAP2 PGAM1 PHB2 PICK1 PPIB PSMC5 PSMC6 PTCHD3 RBBP7 RPA1 RPL15 RPN1 RPS14 RPS2 RSL1D1 S100A6 SLC4A2 SRRM2 TIAM1 TLK1 TSPAN15 TTR UBTF UMPS UPF2 ZHX3 ZNF148 ZNF292 ZNF33B

Column: peerj-11-14384-s004.xlsx-Q2_GO2Protein-Gene_name
Caption: threonine kinase activity (p = 0.0034164) were in the downregulated protein cluster (Fig. 7C, **Table S4**)  Lys acetylation datasets of cellular function  Click here for additional data file
Genes (266): AARS1 AATF ABI1 ACADVL ACO1 ACOT9 ACTG1 AGPS AHCY AHNAK2 AHR AIMP1 AKR1B1 ALDH6A1 ALG5 ANKRD54 ANXA4 ARMC6 ARPC1B ASS1 ATP6V1B2 ATP6V1E1 BAG2 BKGD BLM BLVRA BMS1 BPNT1 BRPF3 BUB3 CAND1 CANX CAP1 CAPN1 CAPZA2 CBR1 CCNK CCT4 CCT5 CDC42 CENPF CFL1 CHEK1 CHMP1A CKAP5 CLGN CLIC4 CLIP1 CLTC CLTCL1 CMTR1 CNBP CNOT11 CNP COPA COPB2 CPNE3 CTPS1 CUL3 DCTN1 DCTN5 DDX1 DDX21 DDX46 DFFA DHX15 DHX9 DSTN DYNC1H1 EEF2 EIF1 EIF2B3 EIF4G1 EIF5A2 EMG1 EP300 ESD FAM3C FASN FEN1 FHL2 FLNB FRG1 FTSJ3 GALNT3 GANAB GDI2 GFPT1 GGCT GMDS GMEB2 GSPT1 GTF2I H2AX H3-3A H4C7 HADHA HADHB HMGA1 HMGCL HMGCS1 HMGCS2 HMOX2 HNRNPD HNRNPM HNRNPR HNRNPU HSP90AA1 HSP90AB1 HSPA4L HSPA9 IDH1 IDH3A IDI1 IFI30 IMPDH2 ING4 IPO5 JADE2 KIF21A KIF5B KMT2C LGALS3 LIG1 LIMA1 LMAN1 LONP1 LRPPRC MACROH2A1 MCTS1 MEAF6 MECR MET MIF MLKL MLLT1 MRPS28 MSH6 MTHFD1 MTREX MYH9 NAA15 NAP1L1 NCOA2 NDRG1 NIPBL NOP58 NPEPPS NPM1 NSUN2 NT5C NUCLEOLIN NUMA1 NUMB NUP62 OGDH OLA1 OTUB1 PAICS PBX4 PCID2 PDHA1 PDHB PDXDC1 PFN1 PFN2 PGK1 PIN4 PIP4K2B PNPLA8 POLG POLR1B PPIA PPP1CA PPP2CA PPP2R5D PPP3R1 PPT1 PRDX5 PRKCA PRPF8 PRR12 PSMA6 PSMC4 PSMD1 RACK1 RARS1 RBBP5 RBM47 RELA RHOA RNF40 RPL10 RPL3 RPL35A RPS11 RPS14 RPS20 RPS3A RPS4X RPS5 RPS9 RRP15 RSF1 S100A10 SAE1 SAFB2 SBDS SCAF11 SCRIB SEC14L2 SEPHS2 SERPINB5 SF1 SFPQ SHMT2 SKP1 SMC2 SMC3 SORD SP100 SPATS2L SPECC1L SPSB1 SPTAN1 SPTBN1 SRPRB SRRM1 SRRT STAG2 STARD10 STAT1 STIP1 STK26 STMN2 SUCLA2 SYNCRIP TATDN1 TES TKT TNRC18 TOP1 TPD52L2 TRERF1 TRIM33 TRIM8 TRMT1 TST TUFM TXNDC5 TXNRD1 UBA2 UBA52 UBE2L3 UBE2V2 UBE2Z USP9X VAPA VDAC2 VDAC3 VPS35 VRK1 XPNPEP1 XRCC6 XRN2 ZFYVE16
